Paper: PMC8244134
Gene lists read by software from the paper's tables and supplementary files (Rummagene). Names were converted to human gene symbols, whatever the organism studied; row order is not kept.

Column: 12864_2021_Article_7801.nxml--Name
Caption: Based on a literature review eight commonly used reference genes ACTB, B**2**  Name, function, primer sequences and amplicon characteristics of candidate reference genes (bp, base pairs; E, PCR efficiency)ACTBB2MGAPDHGUSBHPRTPPIBRPLP0RPL13
Genes (8): ACTB, B2M, GAPDH, GUSB, HPRT1, PPIB, RPL13, RPLP0
